Paper: PMC4055683
Gene lists read by software from the paper's tables and supplementary files (Rummagene). Names were converted to human gene symbols, whatever the organism studied; row order is not kept.

Column: pone.0099630.pdf-1-Gene
Genes (5): CD163, CD36, MMP9, PTGS2, TIMP1
